Paper: PMC5033653 (part 11 of 20)
Gene lists read by software from the paper's tables and supplementary files (Rummagene). Names were converted to human gene symbols, whatever the organism studied; row order is not kept.

Column: NIHMS753666-supplement-2.xlsx-pSB285-GENE_SYMBOLS_CANONICAL
Genes (2191): TRIM5, TMEM154, FLG2, HCN3, DGKZ, IFIH1, CAPN15, SLC7A11, ZNF224, CACNB1, RADIL, HHIPL2, SLC9B1, IQGAP1, CSN2, NBPF10, OR2A7, EGFL7, UBAP2L, TARDBP, SLC34A3, ZNF850, GPBP1, POGZ, ALMS1, FMNL1, ATN1, IGFBPL1, CBX2, SPECC1, FAM227A, ANXA4, MSH6, ZNF674, FRYL, SKOR1, TANK, SPNS3, CASR, NEK3, VPS13A, ACACB, GGA2, SUGCT, PPHLN1, SAMD7, ODAD1, CLIP4, ABCA4, LPIN1, MAN2C1, TGOLN2, MTERF1, FANCG, TAFA3, MCF2L2, MIS18BP1, BTN3A3, SLC6A15, GAS2L3, RNF111, HAPLN3, RAD54B, ATXN1, SIL1, FAM217B, ZNF615, CUL4A, SDK2, TDG, SCN1A, NFIC, TRIM36, CFAP90, MYO5B, GNPAT, DLX6, IZUMO4, JAG2, CDR2L, SPATA6L, CCDC170, RPS6KA1, KIF27, IQCF1, CHST13, UBAP1, ZNF90, AKNAD1, PAEP, AKAP11, HLA-DQA2, SPEM2, CNDP1, ADAM33, SIGLECL1, ESR1, SPTBN5, RARRES1, ELOVL4, TAF1B, LAMA5, NIT1, NCOA2, ELP1, C3orf62, FREM3, HNRNPUL2, DRG2, OR2L13, MEF2A, TRIM39, NXNL1, PALB2, VIT, CSMD1, MAP3K10, PARP1, NOTCH2, MCC, ZPBP, SAPCD2, FLT1, ATP2A2, ARHGAP17, SLC12A4, BLM, PIGS, NABP2, XKR9, BCL7B, CYP3A5, PAK1IP1, GCNT7, GPR139, SENP5, SNAI3, UNC45B, CR1L, ZCCHC2, SLC22A23, NCF1, NISCH, SPRED2, UPK1A, USP6, SENP6, EID2, NIPA1, HBZ, WDR93, ERVV-2, APOB, SVIL, ATAT1, NLRP6, MAN2B2, HS3ST4, KRTAP5-1, SURF6, NSUN3, B4GALT7, GFI1B, KRT78, CTSC, TCHP, KRT77, HERC1, AADACL3, ASCL1, MCM3AP, IDH2, VGLL3, CTBS, VCX3A, ZNF350, MAML3, AK3, IVL, ASXL3, CTC1, STRN3, MUC2, AFDN, CHST15, FAM222A, THRSP, ZNF714, PRB1, SLC27A4, CAPN3, LRRC31, MUC6, HDGFL2, SCAF1, RPTN, PHF12, MAU2, LEMD3, TMEM184A, DSG2, FOXD4L1, WIPF3, MIB2, SAAL1, CEP164, ERLEC1, EML6, AFG2A, AMPD1, ZNF736, TRIM24, FASN, NKX2-3, PCDHB10, CALML5, MED4, TEX2, GEN1, MAGEB6, GMIP, SPTB, MYF6, ZNF98, SEL1L3, RALGAPB, TRPM5, FADS6, DDX20, IFT46, BAZ2B, MAEL, AQP10, ZC3H14, HGF, OR51I1, CXCL10, SLC6A16, SAA4, ANKK1, ZFYVE26, TSPEAR, TK2, IL1RAPL1, GP1BA, IGSF22, NMRK1, WRAP73, TNFRSF11B, NLRP1, BRD10, CPSF1, MYH9, HLA-DQA1, ZNF343, OSBP2, OR11H1, TMEM150B, KIF9, RBM33, ASPN, BLTP2, SETD4, ADAMTS4, TOP6BL, TICAM1, RSRC1, CDKL3, NACAD, LMTK3, NUDT12, COG7, MAGI2, NFE2L3, PRX, GAL3ST2, ZNF613, TEKT4, AP3M2, FCSK, PAX1, ABCC4, SLC16A7, CX3CL1, PHAX, ZNF587, SI, ADGRA3, MDGA1, USP34, PLVAP, NOMO1, SCAMP2, ZNF572, EPX, CLEC6A, CEP170B, CFAP141, TMF1, ZNF286A, NCOR1, TRPM7, KY, MUC12, CAPN11, MUC7, FOXM1, ELL, TRPA1, POLK, CFAP52, ZMIZ2, PLXNB3, LRSAM1, TYW1B, LGALS13, ZFP62, DNAH9, MORN1, PHKB, TFAP2C, VPS8, ZSCAN22, SLCO1A2, RBM17, C6orf132, MYO1H, TP53AIP1, SLC24A3, AK9, COL9A2, CCDC60, MRPL49, CAPSL, MPRIP, KRTAP5-4, CNNM3, COLEC12, AGBL3, CITED4, POLR1G, CCDC40, KTN1, ASPM, NTSR1, INPP5F, AFF1, USF3, LRRC38, TDRD7, DNAH10, PLCB3, DHX35, DUOXA2, BCAS1, TBC1D3G, SLC2A7, SEC24D, HOXB2, ATP1B4, ZDHHC8, MUC1, TNXB, WDR19, PPP1R27, UGT2B11, SYNE1, SRBD1, CPNE2, WARS1, AHR, GAB2, TTC7A, GNLY, FOXO1, ATP13A3, INPP4A, SSTR3, TOX, TYMP, BCORL1, GUCA1C, ERFE, RC3H1, SUSD6, IL10RA, ATXN7, TMEM80, RGS9BP, SPDYE1, RBFOX2, ARHGEF5, CACNA1A, SH3RF3, TSLIG2, GPER1, RBPJL, POLA1, GPSM2, ULK4, SDC3, OR4C16, SYT15, ACTL6B, DAAM2, FOXA1, GSDME, NHS, AGAP4, FOXD4L6, FNIP1, SEL1L2, DLX5, OLFML2A, ARVCF, USP49, LRIF1, TRIP11, CASZ1, MDC1, BLVRB, NUP210, RECQL, RIPOR2, FEZF1, SYT11, CFAP46, KRTAP2-2, ALK, MYOM1, CFAP100, CFAP43, MRPS12, ADPGK, CELSR2, FNDC3B, SAMD1, TBP, P3H2, KDELR3, UHRF2, OR3A1, TARS1, IQUB, SPANXC, DENND2C, ZNF141, RHBDL2, GAGE2A, PKDREJ, SCARF1, PTDSS2, WDR25, NPBWR1, HMCN1, FPGS, ANHX, ADAMTS18, CTBP2, TAAR2, ZDHHC11, URI1, BICD2, NPC1L1, GCSH, CNTRL, MGAT5B, ACAD11, LSM14A, ZNF526, FAT1, ZNF879, INSR, AGXT2, ZNF792, PABPC3, MUC5B, ADRA1D, NR1D2, CNTROB, TECTA, CEP192, KRTAP1-1, GLP2R, FIS1, KLF4, CLEC16A, MTMR11, CLCN1, JAG1, LIFR, PCDHB12, MCF2, KMT5A, IP6K1, FBXL14, LRRIQ1, AP5Z1, NEXN, TAF4, RIC3, FRMPD3, C10orf71, EPHA7, CETN1, HLA-C, GDF7, OR51A4, HLA-DRB1, KIF13B, SMG6, KLC2, CDH5, FAM120B, CNTN5, ZC3H18, PPP6R2, HENMT1, TNRC18, RNF25, NTNG2, SESN2, GCNA, TLN1, TENM2, EMSY, ENGASE, SPICE1, CEP162, NT5E, SPAG16, TBX21, ASTN2, FCGBP, MBD3L3, UTS2R, WDR89, PLEKHA5, SLC22A15, FCGR2A, TACC2, OR4F17, PKHD1L1, PGBD4, ADGRE1, COQ8A, ERCC4, FUCA1, XRRA1, GPRIN2, PPP2R3A, SRCAP, GHSR, PRTG, SPEG, ZC3H13, NIPBL, GMNC, AJAP1, TEX13B, GHRL, CEMIP2, DMRTA2, TIGD1, GOLGA8S, CAPNS1, PIGN, RHO, TNRC6C, PLXND1, GPR61, NRG3, GOLGB1, PEX6, SMARCA2, MEX3D, PLEKHM3, ARPC1B, GTF3C4, GOLGA6L10, SPG11, TYW3, HP1BP3, CLEC4F, ATP2C2, HLA-A, ZC3H11D, ACOXL, IL17C, PPP1R3A, HDGF, BCL6, RP1L1, RBMXL3, TMCO4, RNF40, FLVCR1, PHKG2, RAF1, LARGE2, TM4SF18, CYP39A1, KRT36, PLIN4, ARHGAP32, LETM1, CCDC88B, DST, ITPK1, PPM1N, EZR, ZNF708, ALOX15B, FUCA2, ERICH6, ZMAT1, CMYA5, TOM1, ZNF419, CRYL1, PPM1M, ZNF575, PHKG1, SLC9A6, HGSNAT, ASCL2, NDUFB11, AXL, EIF4E3, SLC29A4, TCHH, CFAP44, DZIP1L, FBLN2, ACKR3, ANKRD7, UBXN6, ABTB1, ZC2HC1A, CA8, CCDC7, FAT3, ELMO1, CDCP2, AMY2B, SPATA6, RTP1, HABP2, C1orf87, ASH1L, OPALIN, CPS1, CHRNB2, RASGRP3, MLKL, C6, NKAPL, HSF1, UTP14A, CAPN1, ADAMTS14, IL17RA, ARHGEF28, MYO15A, CLEC18A, MRPS9, ALDH18A1, ACR, CGNL1, GOLGA6D, BAG4, SIX3, HIP1, SCN4A, FAM161B, ECM2, ABCA13, HLA-DQB1, CPZ, HIVEP3, FOXN3, FREM2, PAX4, BDNF, MSLN, HOOK1, NLN, CLIP1, CDCA2, LNP1, LTN1, SLC44A1, ENDOG, MYBPC3, SOX18, SPMIP8, CCDC178, SFMBT2, CTU2, NCSTN, WDR24, ANKRD30B, ZCCHC4, MUC20, KIF15, NBPF6, C12orf42, ZNF644, OR4B1, OBSCN, LPA, LCTL, TONSL, ZNF443, KRTAP4-7, INSRR, ARK2N, RAD51D, FAAP100, ZNF623, RNF103, OR4L1, GID4, PER3, ZNF212, CISD3, RTEL1, MARCO, NGDN, OR4X2, EP400, PIEZO1, UBTD1, ZNF732, NDOR1, GGN, ATF4, NPY1R, TSPO, CRAMP1, ZFHX3, ZNF318, PCDH15, GAGE10, TC2N, ABCG5, DPT, FOXL1, SLCO4C1, CENPB, SLC7A2, CCDC73, SIRPG, KIAA1210, ANO5, PGAP6, GPR18, SVEP1, KRTAP5-8, TM9SF1, FOSL1, CHGA, WAC, ASPH, USP44, HSP90AA1, HSPG2, DRC7, PTPN21, FOXF2, H1-8, DNAAF2, RNF31, ADH6, CD300E, INTS4, EPS8L1, KRTAP10-12, TSSK2, COL14A1, DKK1, RYK, ARHGAP5, FSTL3, BTBD7, CD164, DNAH17, UTRN, SEMA3D, CEP41, TMEM121, IFRD2, RSBN1, TGFBI, DCHS1, C16orf96, CNOT6L, GPR39, AHNAK, MTRR, DGKQ, OTOA, CHD9, TARBP1, PTPN5, SNAP91, POTEG, KCNN3, DNAH3, EXD1, IGFBP2, C1QL2, BEAN1, PCNX2, EYS, C9orf72, PPM1D, ATP6V1C2, FSCB, FUT2, ANXA6, GRIP1, CACNA1D, FLACC1, TG, KRT10, PATE3, NKAPD1, AHCY, SIDT1, WWC3, SORL1, KRTAP9-2, CSF2RA, ROBO3, SLC46A2, VSIG10L, PRDM9, PTPRB, CD109, TF, ADCY10, OR6B1, SPRY4, PDE4D, GSTO1, CFI, CRBN, LMF2, IL21R, AGL, FNDC5, STEAP1, ANKRD33, CDK11A, PER1, GLT6D1, UBXN1, KRTAP4-2, FAM47C, KBTBD7, COL27A1, AKR7A3, ZKSCAN7, KCNK13, ZBED5, S100PBP, CASKIN1, EPYC, MRPL16, FCHO1, COL28A1, SETD7, CHL1, ZNF132, PLCD1, CCDC125, ZDHHC7, SLC25A31, NDUFV3, TGM6, HNRNPD, CCRL2, SERINC1, NCR3, RAD21, CD46, APOBR, TXNDC12, PRAMEF1, C2orf69, GOLGA6L1, ISCU, UBR3, FBXW2, INSM1, ZC3H3, TTC28, GPSM1, ZNF681, C2CD4A, SCAF4, FOXP4, MOGS, CDC7, CLIP3, EXD3, KRTAP9-1, TLN2, ZNF778, MELTF, TCTN3, MYOF, PUS7L, TRIM58, CATSPER3, PRAMEF2, PSG9, CHCHD10, SYNE2, VAMP5, SHPK, RERE, CLK2, AGRN, DAB2IP, TCFL5, TMEM255B, MAGI3, FBN3, CCDC14, UNC79, TXNIP, GAD2, MOK, AKAP6, IPO5, TDRD5, SNX14, PCLO, ZNF749, LRRC17, NOC4L, NOP16, DENND2B, ADAMTSL1, OR10H5, KDM5D, XIRP2, NCF2, IBTK, SHISA9, POLG, ORAI1, ESX1, CCDC136, SYNJ2, SLC16A5, PLPP5, PICK1, OR10H3, DIS3L2, XRN1, PGGT1B, ZXDA, CNPY4, KIAA0586, OR4K15, IGSF9B, SLC37A4, MMP1, AP2A2, VWF, GGTLC2, MTR, GAREM2, R3HDM2, ABHD16B, HSD11B2, OR14K1, SPATC1, MSH3, SCRN3, SHOC1, TTF1, ZNF780A, NRG1, TXNDC2, RNF17, CPNE1, AGAP3, ZNF276, KRTAP19-1, AP3B1, FANCF, AP4E1, COL8A1, C10orf67, LLGL1, ZNF543, PAX2, PPRC1, TEX38, HDLBP, DPH2, SLC2A8, AREL1, TPRG1L, ARHGAP22, DIP2A, FANCA, KDM2B, SLC49A3, ZNF835, NLRC5, SMOC2, GOLGA5, SLC47A1, TRIM74, TRPV4, SACK1F, UGT1A5, DTX4, PRRT3, GLRA1, SMC2, DNASE2, ANK2, ZBBX, KRTAP4-9, PRRC2B, FZD6, NUP214, TKFC, CARD10, FHOD3, LDHA, KRTAP4-16, RASA4B, E2F2, ZBTB11, PCDHB15, FBF1, CAPG, FRMPD2, LAMB2, CLPB, CASP14, ZNF875, TNS3, UBN1, BSPRY, BRD4, OR2A5, PKD2L2, RNF5, METRNL, SLC45A1, IL6, GAPVD1, IQSEC3, ITGA11, THEM4, NBPF20, AKAP9, ZNF783, CEP120, OR2H1, GOLGA8M, SH3GL3, TSPYL6, DAO, BIRC6, MUC17, COL6A3, ZNF700, MMRN1, GAN, HECTD4, TRIM11, CNMD, RPL14, HCK, LAMP1, C1QL4, MAST2, TENM1, C2CD4C, VWA1, RABL2B, ENTPD2, IPO11, CCNJL, PLBD1, ARAP3, DOT1L, ADAMTSL3, ZNF626, C14orf39, TRIM31, MEAK7, IGFBP1, ELP4, BTBD2, CYP2R1, PLEKHN1, CXCL2, TMEM147, ZNF230, IQGAP2, TPSAB1, YEATS2, ZIC5, CSF2RB, PKD1, IPO9, PODXL, POLB, ITPR2, VEGFA, CYFIP1, WDR62, UGT2B4, INF2, AHNAK2, H1-2, SESN1, ADGRV1, IGF2R, SERGEF, TGFBR3, ERG, FAM151A, OR1J4, GABPB1, AKAP8, IQCC, HNF4G, EMILIN1, PLEKHA8, TAF6L, URGCP, DEUP1, HLA-DRB5, NAA60, ANKRD30A, ITIH6, GSPT1, ROPN1L, MTIF2, PDZRN4, ACOT12, CHAC2, GSTK1, PCDHB14, ZNF107, SUN2, PCDHGA12, MYO7A, RNASET2, RPGRIP1L, ZNF106, WDR81, TUBGCP6, UCMA, CLEC4E, SH3BP1, GRIN2A, DSPP, MPDZ, PITPNM2, PLPP6, BTN2A1, CLHC1, TBC1D17, TAF1L, KRT1, DCST1, SARM1, MAMDC4, MKS1, SV2A, KRTAP9-8, BLNK, DAPK1, PRR11, KATNIP, ZNF66, TAL1, PARP8, CCDC177, DNAJB7, CYP1A2, BPGM, RETREG1, ADAM29, SLC22A31, ARSD, POTEE, MTCL1, OR52E6, SCYL1, SLC9B2, MDH1B, ECPAS, PWWP2A, BBS12, ANGPTL6, CMTM8, KRTAP5-10, NFIA, NAGLU, ZNF502, RNMT, GJA3, BAHD1, IVNS1ABP, PITPNA, MEGF11, DPY19L2, DNAH7, TTI1, CFAP54, HRCT1, ZNF540, ZSCAN10, USP17L17, DNAJC13, MARCHF9, ATP1A3, LRP1, TMEM79, MYO1D, ZNF853, PRAMEF4, SLC2A4RG, CLPP, PRKRA, KRTAP5-5, CHRNA2, GOLGA8H, MICAL2, HDHD5, CARTPT, FAM185A, MTA1, PRDX5, PTGDR, SEC63, PRB4, CGREF1, MLYCD, RBM44, ZNF506, ING1, CERT1, RLF, POU6F2, FAAP20, OR4D9, DOK5, ELFN1, ZNF514, DSG3, NUAK1, ANXA10, SLAIN1, PRG4, SP9, FBRSL1, ESRRA, ZNF20, OR2F1, RIPOR3, AP3M1, PTCH1, OR5M3, IL1RAPL2, RABL6, HPSE, TNS1, IFT172, ZNF71, KIF5B, SORD, CDC42EP3, PTPRZ1, TRAK1, LRIG3, FER, PAPLN, MBD5, ZSWIM6, LRRC53, TTLL7, ETV3L, BRINP1, KMT2C, CYB5R4, MBOAT2, MARF1, KRTAP10-8, ODR4, UGT1A9, PLEC, TMEM39B, KIAA1586, DLEC1, SERPINA6, GPR42, RRBP1, MOV10L1, AFMID, CHUK, LRP1B, OR51S1, KMT2E, GEMIN5, CDK11B, ZNF81, DISP2, KLHL6, CYP27A1, PSG1, CWH43, WDR27, MERTK, MPEG1, PRSS21, SPTA1, ITCH, SERPINA3, LENG1, KRT18, LVRN, MADCAM1, CFAP61, NPIPB11, DDX50, PARD6B, XYLT1, ZNF707, DHRS2, ROR2, NUTM2F, SH2B3, ERO1A, PRCC, RECQL4, FANCD2, LCORL, FRMPD1, MMACHC, PILRB, F12, FOXD4L5, PIGO, GPATCH3, AVEN, ATRNL1, GBE1, F5, PLA2G1B, TNPO1, CPEB2, SENP3, RGS22, PLXNB1, TTN, ATXN2, LURAP1L, SCTR, KCNC3, TMEM52, NANS, ARID1B, LMOD1, ZNF880, TNR, EPOR, RNPEP, SPEF2, PRRC2C, KDM4C, SHROOM3, PYGM, ZFAND4, ZNF284, SMPD1, FGL2, ARHGEF7, NEB, GALNT12, OR6J1, SLC26A1, UPF2, MBD2, LGI3, CCDC86, SPATA13, NOP9, PLIN1, PRKDC, NCOA6, DDX4, ATXN3, PPARGC1B, CNTNAP3B, LAMB3, EGFLAM, LRRC7, LRCH4, PCDHA4, AFAP1L2, TAF1A, ASMTL, SETD6, UBTD2, USP4, RAMP3, NPIPB6, CNGA2, OR5T3, SARDH, IGFL1, DBH, FMO3, TMEM117, TRPM2, RAI1, SORBS3, PRR12, NEUROD1, CD163L1, TUBE1, WDR83, WDR45B, KPNA6, NALF1, VCX, GDE1, ATAD2B, TSR1, TBC1D30, UNKL, MYRIP, SPEN, PTPRQ, CAPN14, MYO7B, SHC2, MCM7, CFAP57, NBPF15, OGDH, PLA2G3, MESP1, ROS1, DMBT1, POLR3A, OGFR, OR8K5, NBPF1, CEP85, OSBPL7, ILK, SPOCK2, PEX5, AGAP6, E2F4, ACAA1, POTEH, MUC4, RAD54L2, ITIH5, DNAJC21, TSNAXIP1, DUOX1, ZNF214, STK11IP, SPDL1, FABP4, SYCP2, ANKDD1B, HSPB3, FAM186A, PATJ, ZNF366, GRB7, DENND4A, FBN2, WNT11, PRDM12, PCDHGA7, TNK2, TRIOBP, CACNA2D1, ZNF571, SPRN, NCKIPSD, ERICH5, P2RX7, OR6M1, GCAT, PNPLA7, TLE2, RNF19B, ZNF566, PRSS36, ATP6V0A1, RBAK-RBAKDN, OTP, URB1, TPSB2, RFWD3, TOMM40, BICRA, GATD3, EEF1D, PDILT, NPC1, DDI1, CFAP65, FAM91A1, ABCA6, PPEF2, RAP1GAP2, SHANK1, TSHZ2, PRAMEF10, ATRN, MARCHF6, LYPD4, KREMEN2, CDKL5, ARG2, HDDC2, SIRPA, ANKRD18A, PCP2, IQCN, FNDC1, DUSP19, CNOT2, OR4K13, PRAG1, ZMYM5, MRGPRX4, APTX, ALKBH3, POLRMT, GRIN3B, INHA, ABCA3, NUP153, CAPN12, BCAS3, SREBF1, NBPF12, TMPO, CYP4A11, CDHR5, AHRR, TBC1D9B, NRG2, LTBP4, ZNF57, P2RX6, GJE1, POM121, FSIP2, HROB, OTOP1, VASN, WDR20, BTC, ALPK1, MUC22, LRGUK, TRMT13, TRMT5, MTHFD2L, KIR2DL3, AUTS2, POTEF, SERPINB6, ENAM, PRRT2, EVL, RAD51AP1, TUBGCP4, KIF26A, TET2, NUP98, KRTAP5-3, HERC2, D2HGDH, CADPS, SIX6, UBE3D, SH3GLB2, BUB1, NIN, DSCAM, MYH7B, CHD8, OR2D2, EME2, LAMA4, ADAMTS7, SLC34A1, AQP9, MVK, MZT2B, UBXN4, IREB2, PKHD1, KIF18B, P2RX5, METTL9, OR10H1, MYH6, TRPV6, PCDHGB4, ADAMTS13, MAGI1, KIR3DL1, MECP2, CCNB3, PPP1R21, ADAMDEC1, TRIM44, TRPM1, CABP5, PIKFYVE, ANAPC1, ZNF664, SYT6, GOLGA1, DCAF8L2, LRP2, FAM47A, GAGE12J, GRAMD4, MCTP1, PIK3C2A, KRT86, WFDC1, DPP7, LUZP1, RLBP1, CLCN2, PROSER2, BICDL2, TFCP2, NCAPD2, LAMA2, CHIA, HMMR, ANKLE1, KIF1A, PLA2G4D, ARHGEF40, DCDC1, ABL2, DISC1, GPR17, KRTAP10-7, VRK2, ACER1, RNPC3, BAZ1A, MCM3, GPX1, CPXM1, ZNF429, FRS3, FAT2, NOTCH1, DNASE1L2, C11orf24, RASGEF1B, ACADM, CCR4, PALM2AKAP2, TYRO3, POU6F1, GSS, ACTR5, R3HCC1L, OGFOD1, EIF2S3B, WDR1, SLC60A2, SEMA4G, DOCK3, RNF19A, HAUS1, GCKR, FOXD4L3, MRTFB, GOLGA8O, SLC12A2, ALG13, OR2T35, MAGEC1, LRRC26, OR10AG1, KL, ZBTB32, PTPRN2, ITGB2, AMBP, FAM110C, KIF14, TEX14, LILRA6, ST6GALNAC2, HYDIN, IL1R2, VPS13D, CRIP3, BCKDHB, ZXDB, SPTY2D1, NKX2-6, MEP1B, KIAA0319L, EFNB1, TIMCC, TLR5, OR8G5, ADAM12, HAP1, VEZF1, SF3A2, FBXO27, EBLN2, MYO9B, RAB11FIP1, TASOR2, DNAAF5, CCDC62, DNAAF10, SLC9A9, IDI1, ZNF235, VPS13C, MCM4, SNX9, POTEM, AMIGO2, SF3B1, TSC2, FAM174C, RGPD3, NHP2, SCGB3A1, GDF11, KRT83, WDR90, ARHGAP4, PILRA, FREM1, AR, IGDCC4, PADI1, UGGT2, SLC22A14, INTU, AHCTF1, ZAN, EVX2, EPPK1, SMG8, MUCL3, TRIM40, PON3, KDM6B, ADAMTS2, ARMCX4, APLP2, ATP2B3, KLHL20, SLC19A1, TMEM128, PPFIA1, ZNF469, OCA2, KDM4D, NPIPA5, MUC8, REV1, SLAMF8, DNAH5, CRYBA1, C1orf94, ARR3, EML4, NEBL, SPR, SLC9C1, SMYD3, MRPL2, ADGRG4, GLIPR1L2, SECISBP2, DNAH6, NUTM2D, C11orf91, KIF17, RCN1, GOLGA8Q, ERAP2, RAD9B, ZXDC, CAT, MBNL2, OR10G3, OR2T34, FANK1, RIMBP3, NEK1, FOXK2, FAN1, FUT1, ZNF16, NDUFV2, SNTB1, EPS8, ADHFE1, CUL4B, HDAC5, ATRX, SHISA7, HK1, SMC1B, CLCA2, APC, CYP2C19, NOS1, MYB, ELANE, SMARCA4, MRPL13, ABTB2, PHLPP1, CPED1, SPRR3, TJAP1, ZNF519, NOM1, MKRN1, ZBTB1, TMPRSS2, DIP2B, ZNF208, MAST3, EPHA2, PMEL, FRY, IMPDH2, HRNR, CRYZL1, BCR, GP1BB, SOS2, PCNT, RP1, ZSCAN5B, LIMK2, ZNF565, MROH9, ABHD17A, URB2, LRRC3C, EPSTI1, DDR1, METTL16, MMP16, CBY3, EFR3A, LRIG2, DHCR7, WAS, PLEKHF1, KRT2, HLA-B, LIMCH1, ADGRA2, SETD1B, PIPOX, DNAH8, ATM, TRIM45, FBXL22, BMP2K, ZSCAN5A, MN1, SLC2A4, IFI44L, KRTAP10-1, EMC1, CCDC148, PDE11A, ANKZF1, KIAA1549L, CENPV, ZDBF2, CNTNAP3, HAL, ZNF677, AKAP12, DROSHA, FBXO24, SPATA2L, ZNF683, ASTN1, GPR137, GZMM, TOR1AIP1, KAT6B, UQCC1, MGST1, SDK1, RBM15B, JPH1, BRCA2, PGC, SSTR1, ZNF93, HELZ2, IGSF8, POU2F1, BRF1, ZNF665, OR8J3, DNAH11, DENND2D, USP8, ARHGAP21, POR, FMOD, ZNF729, POU4F1, GPR87, USH2A, LIAT1, CERS3, NUP107, RASAL3, BAIAP3, ARID5A, ZNF786, WSB2, ZNF585B, NAALADL2, GAK, KIAA0040, IL3, CLBA1, GABRR1, ARHGAP10, ZNF837, ZBTB38, SP8, MYH13, TMEM131L, PCED1A, KLK5, KIF19, NR6A1, ZP2, ZNF727, MANSC1, SHANK3, ACTL8, LRRTM1, INSYN2A, SLIT2, LMO7, FAXC, INTS15, ZNF772, KCTD11, NCAPH, C7orf25, RPS6KA5, SOX17, FHL3, PI16, TMEM247, CRNN, APBA2, CEP126, LRRC37A, DRD4, MAPK8IP1, ENDOU, FAM209B, IQSEC2, AMHR2, ZFP69B, ARAP1, ZNF180, APC2, CFLAR, SLITRK1, OSGIN1, ZBED1, MAGIX, CUX1, QRICH2, CTAGE8, BRI3BP, IGFN1, APMAP, SURF2, FHDC1, CCDC63, MCF2L, FOXO6, EDIL3, LRP12, RCAN2, VCX3B, GOLGA8N, RBM10, APOBEC4, MISP, MUC16, OXER1, RBSN, INVS, POFUT2, GABRR2, ARPP21, GOLGA6L6, BABAM2, AGMO, HSPA14, MEI4, FLG, RPGR, NEMF, OR2T4, ZSWIM4, MAFA, PDE12, TMEM38A, PDZD2, DNAH1, AXIN1, BSN, TRPM3, ALX1, TNNC1, FAM8A1, CHD3, FASTKD2, LRRC37A2, RHCE, RLN2, PLIN3, SLC12A5, PIK3R1, TEDC1, CHD1L, RAD50, VPS41, TBC1D22B, CYP2D6, KRTAP4-8, TTYH3, RBP3, TBC1D23, PRB2, USP17L18, TPSD1, PLEKHH3, TIGD4, RBM27, LEFTY2, TJP3, ULBP3, TSHZ1, SSH2, POLE, LRBA, CCDC88C, C5orf58, SALL3, PPP1R9B, MACF1, KIF2B, GLI3, NOTCH4, STARD7, MFAP3L, ANO6, SLC12A1, NAV2, PRR23A, SLC22A10, TPTE2, LIPT2, COL6A1, DHRS7C, KBTBD8, APOL2, KANK1, ADGRF1, CARD9, GON4L, TAP1, PCDHA9, BCL11B, C5orf47, ANKRD6, TAAR6, FNBP4, SEC16A, TMPRSS7, ZBTB49, MC2R, MYLK, SOBP, AGAP5, MUC19, MAP9, GGA1, SLX4, SFT2D3, HTT, LIMS2, SHMT1, DACH1, TCAF1, TENT5A, IRF2BPL, SMC6, PLG, FMC1-LUC7L2, KRTAP4-11, ZWINT, TPRX1, SLC25A47, ZC3H4, LGR5, TBC1D3C, CYP2B6, AHDC1, PLEKHG6, EPS8L2, ZBTB20, KRTAP5-7, AKR1C3, C2CD3, WASL, RIPPLY1, VWA2, KRTAP10-2, THADA, IGSF10, LRRC43, IL17RE, ZFHX4, ARAP2, HSF4, SPAG8, AFTPH, TMC8, BEND7, DRAXIN, POMT2, ESPNL, RPL3L, MUC21, TMEM253, PELP1, TREM2, MTARC1, ZNF808, CDHR1, OR11G2, CAPN5, OR2T2, NEFH, ZNF384, UNC80, SSC5D

Column: NIHMS753666-supplement-2.xlsx-pVA02-GENE_IDS
Genes (1366): ZAN, PLIN4, GOLPH3L, SMN2, OVGP1, SLC27A3, GGCT, MEGF6, TRIP11, GABRR2, HYKK, GOLGA8T, CASKIN1, DACT3, MAGEC3, ZNF443, STARD9, FAM120B, UPF2, SP8, TNN, GARIN4, RRBP1, NEFH, SLC12A7, GRK1, ADCK2, TYK2, ANO5, PHLDB1, CCDC177, ATP2B3, RFX7, PLEC, ALPK1, TPX2, L3HYPDH, DCST2, ZNF530, NRG3, SKIDA1, VCX3A, ANKLE1, DSPP, NUP42, SP3, GOLGA8S, TRIB3, C5orf22, PDZD9, TACC2, SMCR8, CDC42BPG, FAM13B, VNN1, PPIL2, PPIP5K1, NCR1, MAD1L1, NTRK1, TMC4, IFNL2, ZAR1L, PDZD2, CLDN23, DGKB, GOLGA8O, GPR148, HLA-B, GOLGA8N, COL4A3, KRTAP10-12, GCNA, TNXB, CDH26, UQCRC1, RAD54L, ESYT3, QRICH2, MAGED2, RASSF8, CCDC61, VIPR2, HES3, LPA, ITPRID1, IFT20, OSBPL3, HPS4, MAPK12, HADHB, AGTPBP1, FAXDC2, THADA, C2orf76, MLPH, NOTCH2, USP17L2, HRNR, ZNF66, ZNF578, SCAF11, NIT1, SH3KBP1, PABPC3, MAP1A, SWT1, HTT, PLPPR2, YME1L1, ZNF708, KRT18, CDK11B, KLK6, TTC38, CFAP251, CABLES1, TMEM145, TSPEAR, CHST8, UNKL, TENM3, HOOK2, ALMS1, FCRL5, HTR5A, FMN1, MYO10, ZNF320, HK2, CSPG4, HSP90AA1, DNAAF3, FUT6, KRI1, LRRC71, MTTP, ZNF77, DNAH6, HRCT1, CACNA1D, CDV3, TBK1, STEAP3, TICAM1, ZNF189, USP29, PRG4, MEI4, ROR2, INTS10, CIPC, C8B, A1BG, CRBN, PCLO, VSIR, PRX, RBMXL3, POTEE, GGN, ZNF417, SYDE2, UCK1, PTPRR, FAM47A, AOC1, TNFRSF10C, FANCF, ERICH6, GOLGA6C, ATG2B, PILRB, TRIM64B, VWA8, CRYGD, PLAUR, C8orf48, ARID1B, SORBS2, CELSR2, TDRD9, PSMB11, AMY1C, ANGPTL6, ATP12A, TEX2, CDK5RAP3, ANKRD13A, SPTBN4, OR4A16, F5, HLA-A, MAPRE1, GPRC5B, PRB2, C1orf174, TTLL2, FAM110A, NSUN7, TCF15, RIN2, CWC22, UBXN11, MUC6, GDF7, MCC, ACO1, ATP2A3, NOTCH4, FANCG, CES5A, BCR, ALDOB, PCDHB4, CENPN, RNF25, DRD4, RBFOX2, CHAF1A, TTLL13, PTPN23, OR9I1, ZNF71, ZDHHC24, ABCA6, SCAP, MLXIPL, SOX4, OR2L5, DVL1, LCE5A, MTMR11, PDE4DIP, SLC14A2, UTP14C, C16orf90, KIF3B, LCN1, TMEM216, CADPS, SACK1H, CTSB, MRC2, SPNS3, PEX6, TMEM175, ABCB6, ATXN3, ZNF280D, OR6C3, EFTUD2, FBLN2, OR2M3, PWWP3A, PCDHB15, OR10K1, FAT1, ICOSLG, PHF14, SHOX2, NID1, IL32, SDCBP2, SYNE1, KRTAP9-4, ASCL4, GABPA, PFKFB3, CNOT1, TMC6, KRTAP2-4, NCOR2, MIEF1, KRT86, LRPAP1, INF2, PPP2R1B, CYP2C18, TSLIG3B, GAGE2A, HECTD4, ERCC8, UNC13A, OR5M3, NIBAN2, IRF3, KIF6, COLEC11, KRTAP5-5, ARMCX4, ZNF254, CACNA1A, SLC6A3, PLCZ1, USP26, DRC1, CAB39L, RGPD2, GRID2IP, SH3TC2, B3GNT6, FAAP20, POMC, DHCR24, KRTAP10-11, ZNF74, MYO1A, SERPINB12, SLC2A6, RHBDD2, BRI3BP, ZNF655, MAP3K5, TMC7, PLSCR5, CCDC88C, ERI2, FAM186A, DGCR6L, FSIP2, WIPF2, DAG1, EPS8, PDS5A, HLA-DQA2, GLI1, CD109, SPRN, MMP25, ATG16L2, RBM19, NAT8, CDH15, SAXO4, IGFBP2, CCDC154, SLC28A3, FLG, CHAC2, SHC2, BNIP5, MINDY4, PAQR5, OR1J4, MUC21, OSCP1, TGOLN2, PMM1, GATA6, PEX5, KRTAP4-5, HLA-DQA1, AR, ATXN1, INSL3, MMEL1, DNAH7, SELL, SVEP1, TRIOBP, KIAA0586, CCDC81, SLC34A3, KRTAP10-6, SCMH1, SVIL, MUC17, B4GAT1, A4GALT, STX18, SPDEF, PRAMEF2, MAGEC1, NCAPG2, POU4F2, FOXD4L3, PTGFRN, B3GNT4, KRTAP4-16, ZNRD2, MROH2A, ZNF700, PLB1, NOL4L, PRKAA2, FCGR2A, MMP20, DROSHA, YEATS2, OR5B3, TGM1, PGRMC2, PRAMEF1, FBF1, MCHR1, TCTN1, ATRX, SLC22A10, FBN3, ZNF136, CMYA5, BICRA, NOTCH1, EEF1AKMT2, TENT5A, TMC5, VPS37B, AKIRIN1, BCL9L, ZNF141, RIPOR3, ZNF234, TIMCC, OGFR, POM121, TPSAB1, KCNRG, TNC, DPCD, CFAP20DC, LRP8, PLEKHG6, TOGARAM1, ACTR10, SLC16A8, SACK1D, ADCY4, TNRC6C, GIMAP2, ABI3BP, PREX1, ATP8B3, NRAP, SRP72, UPK3BL1, PRAMEF7, ASPN, TSC2, KRT8, LIPI, PLCB3, KRTAP1-1, MTFMT, SLC12A2, PLLP, SLC22A31, KRTAP9-1, PRDM16, POTEB2, DQX1, TAF1A, PER3, HDHD3, ODR4, CRYAA, KIF13B, FOSB, PUS7, KRTAP10-2, SH2D3C, NABP2, PNPLA6, RTL1, BLTP3A, TOPAZ1, FAM111A, PPP1R37, FAM171A2, GOLGA8H, ZNF823, NAIP, ZNF575, MARCHF9, FASN, ZNF880, SH2D5, BRINP2, RNF43, DUS3L, IVL, XIRP2, TUBGCP6, MEIS3, ETNK1, HROB, PTPRQ, SPANXC, ITIH2, KRT77, FTCD, NRXN1, FLII, COL24A1, KRTAP10-1, PTPN13, PRRC2A, TAL1, ADAMTS7, ZDHHC11, ZNF90, NUP98, ZBTB24, ITGAL, C14orf132, ADGRV1, ARHGAP9, VAC14, GAREM2, CTNNBIP1, PLA2G4E, PCDHA7, MFSD6, OR11H1, NOXRED1, NTMT1, ADGRL1, ARK2C, C1orf115, PDE11A, ATF7IP, OR51A4, CNTROB, ENDOU, MRGPRF, GAK, ABCC2, SCAF1, RAB3IL1, TBX2, MON2, PRAM1, MDC1, ABCD4, ZNF385C, NUTM2G, CFAP44, NOP2, CCDC74B, ESRRA, ADAMTS12, ZDHHC20, NPRL2, TET1, COX6A2, MICAL3, HECTD3, SERPING1, CD209, TMED6, GSE1, MAP3K6, CD93, TCAF2, TSPAN16, SHANK3, CERS2, RAVER2, OR7E24, ZNF154, SPHKAP, PSME1, MAP2, SPMAP2, TAF9B, GPSM1, EXD3, CHST15, EEF1AKMT3, ABRAXAS2, PRR12, KRTAP4-2, TBP, ZNF268, GALP, CSMD2, SPATA13, TINAG, AGL, GJC2, GPBP1L1, NACAD, TSPO, KRTAP4-7, NPIPB4, JMJD8, ACSM3, DNHD1, SGSH, GMPPB, XCL2, PRB4, C22orf23, CCNB3, COPG2, MMRN1, RCAN1, LIMCH1, RTEL1, PIWIL2, DCAF12L2, ZNF429, STX8, FKBP10, TNRC18, RPS6KA4, NBEAL1, IL12RB2, NUP205, KRTAP5-10, SPMIP8, KMT2C, NTF4, CLUL1, TIGIT, OR51B6, HLA-C, OR2T34, PTK2B, HHIPL2, TBXA2R, EBLN2, TPRA1, NPC1L1, RPTN, PCNT, MYRIP, GFY, DLGAP4, MYF6, CCDC191, CEP350, ITIH1, IKZF3, USP34, MUC19, ANKRD36, PTGS1, STAT1, SBSN, XRCC4, NINL, ZNF841, ATP7B, PNO1, KMT2E, ZBBX, OR7G1, KRTAP5-1, ZCCHC2, SDK2, SPATA31A6, SULT1E1, WASHC4, SRCAP, AGAP6, SLC39A13, USF3, SPDYE1, IGSF6, ARID4B, IFT70A, BLVRB, PSMB2, SLC45A1, NOP14, TXNDC2, TTN, BPTF, PLEKHG4B, SEMA6D, HGFAC, PCYOX1L, SHROOM1, MARCHF3, NWD1, ZNF845, CCDC78, ANKZF1, MUC12, TRAK1, SAA2, SLC34A1, TYMP, ADAMTS18, DCHS2, GDF11, HCRTR1, FMNL1, NPC1, ZNG1A, PRR36, PODN, COL6A3, ZNF93, TTC13, OR2M4, HLA-DQB1, PCDHGA5, CTCF, CRHR2, PCDHA1, TLX3, DIP2A, SESN2, ZNF419, HELZ, TP53I13, FOXK2, RGS19, RP1L1, GSN, DPP6, TESK1, OR2T7, OR4F17, ZNF571, TMEM140, GPAT2, OCA2, USP17L18, SGO2, SGPL1, SMTN, TOP6BL, LRP2, NOP9, ZNF345, HACD4, CEBPB, DTX3L, GBGT1, ROGDI, PABPN1L, CLEC18A, ZSWIM3, PCDHA8, CDHR5, EXTL3, PDCD11, ZDHHC13, MED13L, TLR2, SLC4A11, AIDA, SUGT1, DCHS1, RAPGEF1, ATF7IP2, ASXL1, SEH1L, FAM178B, NLRP8, TEKTIP1, SUOX, VGLL3, ESRP1, TIMELESS, CP, INTS9, GRIK4, DNAH8, ZFHX3, TEPSIN, MTR, EXOC6, PLAGL2, NAV3, SYT8, SIPA1, PRB1, TRIM49C, EP400, NEXN, COQ8A, NAV2, TARM1, IL16, ZNF226, SPATA25, ABCB11, LGALS4, OR10H5, DBNL, LRRC37A2, LRRC72, CHERP, ABCB8, MAMDC4, LRRC7, FZD10, KCNK5, ACOT7, MAP3K15, NDUFV3, ZNF629, NBPF6, NAA16, FAT4, CD248, MACF1, VSIG10L, CIC, DBX2, PPM1A, SLC4A8, ITPKA, KDM2B, SPRING1, PHYH, FUT3, NAALADL1, ARSF, ADAMTS14, POLE, GIGYF1, TSEN2, NPLOC4, FOXO6, C19orf25, LRRC37A, ZNF440, GTF2E1, VEZF1, RAPGEF3, XPR1, ABHD17A, COL8A2, KRTAP5-7, SSTR1, GREB1, DRC10, ANKRD36C, IGFN1, KRT82, APLN, PCDHA13, DIPK1C, TPTE2, FOXB2, CAPN2, POU3F3, TCHH, DDI2, ZNF479, ZNF626, SCN10A, MAGEB1, TIAM2, CTNNAL1, USP35, SLC36A3, KCTD19, SOX21, MUCL3, CLCN1, NUTM2D, NKX3-2, CFTR, PADI3, MAP7, C5, PCSK5, GSC2, FBXO2, TTC7A, LCN6, PTPRE, TRPV4, ARHGEF16, EPYC, CX3CR1, ALPK3, SERPINA1, SLAIN1, ACTL8, LURAP1L, OR4B1, GPX4, LRP10, PIK3AP1, ASCL2, ZNF804B, EPHB2, CSNK1D, SON, DCPS, MUC4, ATN1, SFXN3, ORM1, ANKRD27, DIO1, PSCA, PHF10, CLDN3, GCLC, DCAF8L2, RGPD3, IMPDH1, MINK1, OR8U1, CACNA1C, TBC1D5, NME9, EPHB1, ALK, BCL2L12, NCAPH, HNRNPA0, CEP128, RGS12, FAM8A1, ZBTB20, EIF4G3, ZBTB4, GHRL, ADNP2, ZNF729, AHNAK, CCNI2, DENND5B, OBSCN, FAM171A1, SLC5A6, AKAP8L, RNF144A, USH2A, CLCN6, EFCAB5, EDA2R, SOX30, CRNN, SPEF2, ESPNL, BAZ2A, RBMS2, TUBAL3, TMPRSS7, PRAMEF4, HS1BP3, ERBB2, DOCK8, SPPL2C, IWS1, NACA, HAS2, CCNJ, ZNF70, NHLRC3, CWH43, ATP23, IGFBP1, CLIC5, GTF2IRD2B, NOXO1, SERPINB10, CDK10, ZNF236, BOD1L1, TKFC, ZFHX4, ABCG8, ATP6V0E2, MUC5B, POLK, KDM4C, ITPRID2, ABCG2, ZNF343, ADAT1, B4GALT3, ZNG1B, MDN1, KCNC3, NCF1, KRTAP5-4, CARD10, ARHGAP4, MPPED2, EPX, CIRBP, LAMP1, BPI, HIVEP1, MUC20, ZBTB10, TAF4, ALDH1A3, HPSE2, VRTN, ACIN1, TMEM86B, SAMD1, HPSE, LANCL3, ZNF835, DNAJC13, NBN, ARHGAP11A, CLN8, C10orf53, OIP5, LPAR4, LILRA6, KDM6B, FAM47C, EPS15L1, ZNF687, DDX60L, MPRIP, NID2, POM121L2, PRDM9, SPICE1, FFAR3, CYP24A1, GID4, ATAD5, POLQ, KRTAP10-3, SSR3, PIGZ, DAAM2, LNP1, RPN1, PSMA8, CNTNAP3, LIAT1, RNF213, CSF2RA, MYRFL, GPR142, FRMD4A, GCNT4, LILRB5, ATP2C2, ZNF638, CD300A, KDM5B, AADACL3, INTS11, MRPL23, FAT2, AGAP5, TMEM44, KDM4B, ZNF471, P2RY6, MFSD2B, ZNF135, NBPF1, OTOL1, OTOG, DDOST, MUC7, FGD5, ZNF606, MYO5C, SLC38A11, AP3B1, MTF1, RAB5A, SARM1, DBP, PCNX2, NELL1, HLA-DRB5, TMEM131, RPL12, PDE3B, POLR3G, SCN4A, EHBP1L1, RNF19B, FUT7, DIP2B, TAF12, DNAH11, ABCC10, RPL14, ZNF728, AREL1, TWIST1, AP1G2, ADH5, COL6A2, ZNF208, CHD3, WIZ, ZP4, PLIN1, TET2, RHOBTB2, KIF15, ZNRF4, C6orf132, CBLIF, ALPG, CHRNA6, PTER, CNBD2, BPIFB3, NEK4, WDR87, AGAP4, OR1S2, LTBP1, PRAMEF6, OCM, SMARCA2, KRT40, LEPR, SPECC1L, AHI1, SEMG1, LMO1, VPS8, KLKB1, SRGAP1, COLGALT2, DNAH14, CHPT1, GLIS3, MEAK7, UNC5A, CD276, ICA1, POTEH, KIAA1614, NPEPPS, EVL, VKORC1L1, MKI67, HSF1, XKR9, MGAM2, PRTG, ZNF469, CEP164, FOXD4L5, GALNT18, NLRP4, LYST, PDILT, BHLHE22, ZBTB47, SCARF1, SF3B2, OR5AU1, PPM1L, NCKAP5, RALY, NANOS1, COL8A1, VCX3B, ZNF599, NOTCH3, PGAP1, PCDHA2, KRTAP5-8, ARHGEF5, CGREF1, ATP9A, TLN2, AVEN, SYNGAP1, ARSH, TGM6, COBL, VWA5B2, EVC2, SELE, TRIM48, CDKAL1, PACRG, VAV3, PAPLN, SMPD1, CAMKK2, OR5D14, NBAS, CCT6B, CEP126, DOCK2, TDRD6, RNFT1, SELENOM, PRMT2, ANKAR, ASNS, HTATSF1, NHSL3, P2RX2, ABCC12, ACSF3, SYTL2, GALNT6, NLRP5, PROZ, DENND2C, TUBB8B, GDF1, HELQ, SEPTIN7, DENND4B, MINDY2, ACP5, ATP1A4, TCEA2, TRPM1, TRPV1, OR5M1, ANAPC5, IQSEC3, SERHL2, CD320, WNT9A, KRTAP4-8, CCDC9B, TARS2, APC, LIG4, CASP7, COL5A2, SYNE2, KIF13A, PITX3, NOMO3, CLN6, FSCB, ZSCAN29, SLC9A3, CTDP1, HLA-DRB1, NAF1, ZC3HAV1, HOXD3, BRAT1, NFXL1, MANEA, ZNF98, ST7L, PIK3C2B, CHTF18, AGAP3, ASS1, SIPA1L2, SIX3, CEP295, IGSF9B, HOXD1, DDX31, SEZ6L2, ANKH, C2CD3, MED13, LUC7L, GSPT1, RALGPS1, HTR3A, SPATA24, ZIC5, PFKP, KIF24, CST2, IKZF1, RSPH6A, ZNF106, GLUD2, NFKBIB, KIF1A, NTSR1, USP36, GALNTL6, MICU2, ZBTB48, XPNPEP1, LOXHD1, NOC4L, DCDC1, ARSD, NOMO1, AVPR1B, DUOX1, KRTAP9-9, IGSF22, OR2T35, SKA3, CNOT2, CTBP2, ATXN2, PYGL, CILP2, CLP1, DAPL1, GAB2, MUC16, DGKH, KNTC1, EMSY, WDR62, GANC, TPM4, HECW2, SH3GL1, APOB, NLRP12, IP6K3, FAHD1, KRTAP10-4, AIP, WBP2NL, HOXC12, ALG14, TSPY8, EVA1C, DAAM1, DGKQ, SATL1, TJP3, FBXW8, FBN2, RNF31, SLX4, FGG, DHRSX, GOLGA8Q, XAB2, OR2B3, WDR76, TIGD7, DEFB129, FAM131B, HRC, CNTNAP3B, ZNF568, LDHD, GCAT, FLG2, A2ML1, MUC22, KCNH6, FADS6, ZYX, MAGEE1, MUC2, PLG, ELMO3, NDUFB10, CNTN5, MRPS2, CCDC40, NEK9, OR2T2, TEDDM1, PRAMEF12, TNFAIP2, TSPYL5, ALG13, PTPRK, ADAM23, BRCA1, ERAP2, NPIPA5, RTTN
